Paper: PMC11272949
Source: Rummagene, which extracts columns of genes from supplementary tables. Genes are given as human symbols even where the study used another organism, and not in the table's order.

Column: JSP2-7-e1354-s001.xls-Table_S3-Unnamed_10
Genes (32): BMPR1B, TIMP1, IL6, MMP2, MMP13, TGFB1, XIAP, ITGB1, SPARC, COL1A1, TIMP2, TNF, BMP2, COL13A1, CCN2, COL3A1, SOX9, SPP1, SRC, MMP3, FAM228A, FGF9, DCN, CTNNB1, CXCL12, MMP9, CXCR4, SPPL2A, ESR1, BGN, RUNX2, HIF1A

Column: JSP2-7-e1354-s001.xls-Table_S5-Tag
Genes (2303): SOX3, REPS2, SERPINH1, SLC10A1, DPP9, PNMA6A, SMOC2, COMT, MAD1L1, CALCRL, TMEM231, USP30, MTARC1, TP73, CLEC1A, MEST, SNX8, KMO, KCNMB3, PEAR1, ST14, TGFB1, LILRB4, LIFR, PXDNL, TRABD, COL20A1, MARVELD1, FIG4, OR5L2, GASK1B, SLC1A4, KIFC3, FAM180A, YIPF2, HMX3, CHST5, ZNF839, IL34, C3orf22, EIF4B, PRG4, ZCCHC24, GALNT6, PLPP4, LMOD1, SIRT1, AKR1A1, STPG4, GAL3ST4, CDH6, MYCT1, RERGL, UBE2Z, GJA1, ACTG2, ALG12, ARL9, TPH1, MT-ND4, STARD4, PRR5-ARHGAP8, GPR137B, CFAP96, FMNL3, CDKN2A, SLC45A3, OR52E8, CCL18, SRPRB, SERPINB10, DIRAS3, XXYLT1, ISM1, PREX1, RHOD, LTO1, SKOR2, SKI, GCC2, CYP4F8, TMC7, TENT5A, TEX12, MAN1B1, ACTA1, FEM1A, LYPLA2, CMKLR1, SGK2, CGN, TMSB15A, CDIPT, POFUT4, NID2, NRP2, SEC61G, NFATC3, PLN, TFF3, CYBA, LPAR4, FAM151B, KCNAB1, ATP6V0D1, ZMYND19, EFNA3, BICD1, AP3D1, SLC19A2, IL12A, GABRB3, RELL2, CEP97, C20orf203, COXFA4L3, KLHL3, MFSD1, ADAM9, NUDCD3, SPEM2, PRAMEF1, ABTB3, PGS1, NEURL1, SPARC, CLIP2, PNPLA6, ATAD5, HEBP2, MLPH, SLC17A5, HSFX1, RAB15, CD109, LEP, C1orf115, P3H4, NNAT, ACOT7, EXT2, FAT2, ACTRT2, PRDM11, WASHC1, TMEM200B, TBC1D2, RABGGTA, MXRA5, TXNIP, VENTX, GAS2L1, C2CD4A, ZSCAN2, NIBAN2, C9orf40, ADGRG2, OR10W1, TIMP1, KCNK6, IL21R, PRUNE1, TMEM95, CSTA, OR1K1, SLC12A4, AEN, NOXRED1, EDIL3, CAPN1, HYCC1, HSPB7, CCDC188, USP25, GPR32, TGFB2, RCN3, PPP1R37, COQ10A, IFI6, UBQLNL, PPM1M, GDF15, PDE1C, TARS3, RDM1, TAS1R3, HAVCR2, PLD3, FIGNL1, WDR17, OAF, TREM1, ARMH4, SHBG, MYADM, ALPL, MILR1, GTF3C1, RASGEF1C, SRPX2, RRP1B, KIF5C, COPE, TMEM33, ANKRD29, BMF, AP1B1, MYO1D, CRTAC1, AKAP12, KCNJ5, DNASE2, ZNF730, PRR36, DCHS1, DMC1, PIGK, SLC22A17, STAC2, GFUS, MFSD12, PTK6, CEBPB, PGAM4, KAZN, IFI30, SDK2, SCN1B, FKBP4, PSD, CLCN7, GPX8, ZDHHC18, BICC1, MAPK3, MAPK9, EHBP1, P4HA3, MOXD1, SH3BGRL2, CD200, BTC, FAM20C, SCG5, SLC67A1, RPL39L, ARSA, KCND1, SELP, LYPD6, TLCD3A, PPP1CA, GPR4, DTNB, LRRC4C, MMP23B, H4C16, SLC35G5, PRLH, HSPA5, JMJD8, SNTG2, ATRN, SAMD14, PDPN, KAT2A, IGSF3, CLDN15, EML1, APBA1, ZNF735, CNMD, GNMT, CTSZ, LHX6, TNNC1, ITGB5, ELP5, ANTXR1, FNIP2, SLC6A1, MAB21L1, NCKAP1L, NETO2, HHIPL1, OR5AP2, LMO7, IRX1, TNFRSF19, SPATA45, UNC5B, ARHGEF33, ZMYND15, KDELR2, SNTB1, HMOX1, CA13, ST8SIA1, NCCRP1, SLC52A2, SPDYE8, SPATA9, TMEM221, CYBC1, ADH1C, CSRP2, NAPA, WASHC4, MED18, THEMIS2, TLCD1, SLC75A1, TBC1D32, COXFA4L2, SYT13, CDK5, TBC1D31, ELAVL4, TNFAIP6, TFCP2L1, HAPLN1, HAPLN3, ATP1B2, TEKT2, PLA2G2D, SKIC2, TMEM54, SLC52A1, HSDL2, SHOX2, RSPH10B, ADAM11, TLR2, UBAC2, CRMP1, ADRA2A, GSE1, MTDH, MYOT, PTGS1, CACNA1E, HM13, IL31RA, MMP1, NPTX2, TCF7L1, MT-ATP8, CHMP1A, GPR137, CDK6, GPD1, ETV3, CCL4, SLC30A6, SBF1, GPR142, SLC27A4, GNB2, PTCHD4, SAMD8, PRSS50, DSC2, IGF1R, SLC35D1, KBTBD13, PITPNM1, NDFIP2, ZNF414, EDARADD, DPP7, FRMD8, ZNF518B, CMYA5, TTYH2, ST6GALNAC5, CD74, FAM9A, RTKN2, DNAI3, BPY2, FZD9, SLC46A3, HACD4, C5orf22, NMNAT2, TRARG1, PKM, AZIN2, CCL3, C5orf52, COL6A3, RNF168, SCX, MED30, TUBGCP2, NT5DC3, SIGLEC7, CCDC159, TNFRSF12A, ZC3H12D, SLC25A18, OGN, CAMK2N2, SOX11, FCHSD1, CBLN4, ZHX1, EVC, GPR150, FOXA3, PARD6B, PTGDS, GJC2, CERS1, FABP4, OXSR1, SPCS3, SLC15A4, EEPD1, FOXD3, SAMD5, LAMB2, PLXDC2, PKN3, NIPA2, PPP1R14C, RHOBTB3, TESK2, GDPD2, LY6E, HRC, XPO6, ELOVL4, CXCR4, OR8B8, ICOSLG, CHST11, FBXW9, LMBRD2, GALNT18, GRIN3A, MSH4, CPA3, COL8A2, KRT72, RHBDL2, LZTS1, MAML3, FCGR2C, PKDCC, CIB2, CPA1, AARS1, ADAMTSL2, LONRF2, YBX2, PTGDR2, SLC10A2, POSTN, ATP6AP1, VPS18, LRRC38, IVL, ZNF653, DGKH, TMPRSS3, RAB5C, CYB5R3, SEC61A2, NDRG2, P4HB, G0S2, NIM1K, EHD3, HIRA, CEND1, PDIA4, ZBTB10, LPA, CHRNE, PHLDA2, RAPGEF1, CHRNA5, B4GALT7, GDPD5, COL11A2, FEN1, PPP1R1A, CTSA, CYP4F12, KCTD13, TMEM44, LHFPL2, C16orf46, KIAA1549, KCNJ11, B4GALT6, UCN2, ARSB, ZNF274, EPG5, NOS1AP, CLN3, CLVS2, NFKB2, PID1, LRCOL1, DOCK3, PIR, USF1, SMOX, TMED9, MINAR1, CERCAM, DCAF8, ATP1A4, CHPF, NAALAD2, THBS1, HSD3B7, PIK3R5, MCHR1, FCGBP, ZNF843, CYTH4, B3GLCT, MEOX1, CLEC18C, SSTR3, PDGFC, DAP, CPNE9, CCDC134, TST, CCN6, FCGR2A, SPRED1, CXCL12, CACNA1C, LDHA, TAGLN2, OSMR, SNORC, APH1A, MACROH2A2, AGO4, PBXIP1, CFD, NGF, AKAP9, LOXL3, MAN2C1, SLC2A4, SPATA18, LMF2, TMIGD3, RBM44, SHTN1, VOPP1, PODNL1, IL10, HLA-DRB5, FAM110D, PLEKHH1, SMR3A, SELENBP1, TTC12, PRRT2, SPPL2A, TCP11L2, CHST12, PPT1, MYOM1, TFR2, KCNIP3, TRMT61A, CARMIL1, ADAM21, MAGT1, PTGER2, TMEM45A, PROM2, C1QL4, LEF1, NFIA, HEXA, CASP8AP2, ACP2, BAMBI, ACER1, ADAT1, GLYATL1, MOB1B, FAM228A, COX14, SPACA3, FBXL13, AZGP1, LGALS4, ATP6V1C2, MYO5A, MCCD1, GPATCH1, MB, PEG10, PAPPA, PNPLA7, ORAI2, CCL3L3, MAFK, LRRC2, RAB4B, GFRA3, ADH1B, SLC16A10, DTX4, KRTAP9-7, NDFIP1, KRT15, FANCB, NEUROD1, SLC35A2, NISCH, CARD9, SNCG, SLC39A14, ISY1-RAB43, WNT2B, SLC14A2, SLC2A12, PPIB, CAPG, SLC3A2, TSPAN17, GPR68, PLAGL1, ASPA, PEX11A, CD163, CT45A5, ENPP3, MT-CYB, ATP2A3, CFAP157, FXYD6, DNASE1, MUSTN1, GRAMD1A, EVI2A, NAGS, GPR34, SLC38A5, CADM1, OSR2, ASB2, MTHFD1L, NUAK1, NALF1, ZFYVE9, CDC42EP2, BCR, F10, AUP1, BLTP1, PLIN5, FSD1L, TSKU, USP54, ENPP1, FAM133A, CCL23, C1QTNF5, TEX50, FKBP10, UMODL1, LRRC15, ADGRA1, RBM6, ETV5, PMFBP1, CLDND2, GOLGA7B, VCX2, C1GALT1, SEZ6L2, HEY2, PHACTR3, STAB1, ADGRD2, C5orf15, SLC45A1, PAIP2B, CNR1, CTF1, SOX9, RNF31, GAK, RUNX1, OR1D2, GPC5, SORBS1, NR3C2, IL36R, MAGED2, PELI2, CTSK, CDC50A, PALM2AKAP2, HLX, MYH2, CD55, PRKCA, ACSBG2, ADAM22, ANAPC2, ECPAS, NR2F1, CLDN14, BICDL1, CRLF1, MYH11, SPOUT1, LDHC, RBPMS, SLC6A16, CDK3, NUP205, THAP8, TPSD1, ANKH, WNT5B, PTPRD, SIRT2, ULBP1, UTP6, EMILIN3, GKAP1, AQP8, CHST10, RPS4Y2, PRELP, HDX, APOLD1, PLA2G2C, SELENOO, LGALS3BP, SNRK, FAM13A, EFL1, CLEC18B, NSA2, ZNF491, GOLGA8F, LRRC8E, SDC1, LRATD2, LRFN5, TMEM35A, KDM5D, GPR180, COL3A1, ACP7, CCDC146, ADH1A, UTS2R, MROH5, CD53, LRP1, KARS1, TMEM255B, FN1, RANBP17, TNFSF8, TEP1, HPCAL1, GTF2A1, CDK2AP1, MB21D2, OXCT2, SORCS2, PACSIN1, GADD45B, GPX1, ITIH4, DPF3, TAMALIN, SDS, PCM1, LY96, PCSK2, NPR3, GAS6, GOLM1, SPAG16, ZMAT3, PCDHA7, PPL, GPAA1, TNF, ADRA1A, MAPT, MT-CO3, CDK18, MVB12A, GPR17, HERPUD1, ARSL, HLA-DRA, TNNC2, HSPA13, GIMAP7, IL6, ZNF211, REXO5, FBXO22, CXCL8, HMBOX1, NAA60, MYH7, SDF4, GPR157, TTLL8, CHID1, PARM1, PNMT, YIF1A, KYNU, NR2C2, CHST6, SLC22A2, FABP5, IFT70A, TNS3, TMEM52, SNX18, SIGLEC15, REST, KLF5, SHMT2, CTNNB1, MIA, IL11, ALDH3B1, NCOA3, PCIF1, FSIP2, TLCD3B, CFAP53, FJX1, PIK3R1, P2RY6, YIF1B, PRKACG, MCOLN1, SRD5A1, ACAN, IGFBP2, DACH2, CLEC11A, E2F4, SHROOM2, TMEM102, GJA5, WIPI1, CCDC170, LRRC10, COL9A3, NDC1, RNF152, DEFB124, PSD4, MSR1, RBAK, DAGLB, GRN, LOC124904411, PNP, TMEM151A, CSF1R, MFGE8, DDB1, NPY1R, TAPBPL, NEU1, C10orf105, BSG, THBS2, CD1D, MID1, GUSB, KIAA0930, DSG1, TGM6, KCNB1, CST2, MAL2, NINJ2, STARD10, RFLNA, PAQR5, CALHM4, PKN1, PDE10A, CYP4B1, TMED7-TICAM2, SPAG8, HID1, SYT12, P4HA1, NAV2, CWF19L2, ERO1A, CD3E, B4GALT2, KRTAP19-8, WASF3, MEIS3, C11orf68, ST6GALNAC1, HS1BP3, NICOL1, FAM161A, SCUBE1, DCDC2, DIO2, DENND1B, FAM187A, FAAP100, PSMA6, GPLD1, ANO4, AQP11, BMAL2, KIF1A, FGFBP3, TCAP, PHLDA3, PFKFB1, AMPH, PTGES2, FANCD2, ZIC3, PKD1, MARCKS, IL10RA, LNPK, PLXNA3, SLC1A1, PDE4D, SPINT1, STX16, GABRD, HNRNPA1L2, PMAIP1, GBA1, MYO7B, SFXN3, LOC112267897, CTSB, MAGOHB, BTBD19, TMEM238, TAS2R13, FAM149A, CYB5A, B4GALNT3, TSHZ3, LRP8, SNX30, BCL7A, KL, CANX, MCOLN3, GLTPD2, SSR4, RBM47, CSPG4, GPR183, IL4I1, ANXA3, AGTR1, IGSF6, ADPRS, MTMR2, TRPS1, FLT4, HAGHL, CLDN12, KLHL23, PGM2L1, SEZ6L, SLC12A8, ZNF215, TRIQK, ZSCAN4, MS4A14, COL4A5, IFITM10, LSP1, HR, MT-ND5, RBM23, C4orf51, CISH, KCNK5, CD81, TNFSF9, TMEM59L, RRBP1, MAMDC2, MT1F, EGR3, TPPP3, ABCG5, PLXDC1, SQLE, SLC22A3, LHFPL4, ATP1A3, SCAMP2, LRPAP1, PRKDC, HYKK, VPS53, CNIH3, ADGRB2, BPIFB2, PNPLA4, SCIN, GPR176, ZNF121, ERICH5, THOC6, USP35, KRTAP5-10, AQP1, PTPRE, EIF5A, CCDC177, CYGB, ITGA7, SLURP1, EIF4G1, CCDC71, PIK3IP1, MYH1, KRTAP19-2, QSOX1, BTN3A1, ABCC3, LCN10, CHST1, RAB29, SIPA1L2, MAGI1, FCN3, MDFI, CCND1, SHISAL2B, CD68, SLC18A3, MXD1, CLPTM1, PPARG, PTGER1, SLC25A10, ETS2, ZBED3, PAMR1, FAM90A10, CPNE5, ATP13A2, SPTY2D1, LONP1, SLCO2B1, PLBD2, ADM2, SOX5, SSPN, ECHDC2, ID3, SCAND1, STT3B, CORO2A, RHBDD2, RGS9BP, ADCK2, TFEC, ZNF354A, RIMS4, HPGDS, B3GNT9, MS4A7, STRADB, CEMIP2, CAD, CUTC, PCSK1, OSGIN1, PMEL, FHIP2B, CFAP119, TMEM232, MEOX2, PLEKHA1, FAM89A, C1QTNF6, MEGF10, EDC4, RNF150, RIN1, FBLN7, SLC45A4, SLC6A2, CEBPA, ING5, SPATC1L, FGFR1OP2, CD83, PGK1, SMIM24, TLR6, GALNS, TRAPPC3, CEMP1, MSI1, GRIK3, ACVR1C, PARD6G, MYO10, DPY19L3, C11orf24, SEC24A, CILP, OR4A47, CILP2, SLC6A15, OGFOD3, TRAM1L1, RPA4, EIF4E3, ATP6AP2, KRTAP5-6, SERINC2, AMPD2, OTULIN, PPP1R12B, DPT, CHST2, PLEKHM2, ASPN, HTR1B, OTOP2, TUBB3, COL2A1, SCML4, TMEM252, DLX3, SLC35B2, ATP8B4, GAS2L3, ATP6V1G2, QPCTL, ODAD4, P3H3, JAK3, GMPPA, MPEG1, CHPF2, RBM24, CPLANE1, CLDN24, LIPG, DGKE, SHKBP1, ADAMTS16, MLXIPL, OVCH1, GFRA2, MGST1, PXDN, EMX2, DGKI, NYX, GPC3, ABHD17C, RIN3, ZNF780B, TG, CCN4, TCTN1, KLHL35, FBXL22, GJC3, BEAN1, SERPINE2, COL6A2, ARL15, UBE3C, CHST14, ADORA3, ODAD3, DNAL1, FOLR2, FRMD5, EIF4E2, PTPRH, TAPBP, ZNF488, PPAN-P2RY11, DNAI7, ARHGAP20, SIGLEC6, MELTF, TBC1D4, FMOD, LY86, ARPC1B, PHTF2, CLEC5A, ARSI, SH3TC1, IL38, PPP2R5C, BMPR1B, ADORA2B, TRAPPC2, MACROD2, PHETA2, SYCE1L, GML, NIN, ECM1, NAGK, PCOLCE, RASSF1, SOX7, LBX2, KRTAP9-9, TMEM208, ZNF620, NNMT, GUCY2C, FLOT2, BSN, SPACA7, UGGT2, CENPK, ATXN3L, IFT74, FSTL1, HS3ST1, SPOCK1, DDX50, PENK, MAPK8IP1, GLB1, MUC1, TREM2, UNC5A, ZDHHC20, HPSE, ADAM10, GPAT4, OBP2B, PDE1B, ITGA11, CA9, TPGS1, ALG1, WWC2, SDF2L1, EPS8L2, MAGEB6, PLEK2, FAM171A2, RNF40, SCN3B, PANX3, MYDGF, APOD, TNFRSF11A, CPNE8, C7orf78, COL6A1, SCG2, ARHGEF19, CIDEA, PTPA, AMTN, VMO1, HOXD11, NCBP3, TMEM115, H2AC1, SIGLEC12, HSPA6, USP51, CAV3, CLSTN2, AKR1E2, FGF3, NDUFV3, VN1R1, NUCB1, FRRS1, FOXJ2, SURF4, HOXD10, PDE2A, OPN1MW2, ZNF829, WDR45, FBXO15, C19orf18, NUDT7, YARS1, MGAT4A, LGALS12, GNAI1, EGFLAM, ASAH2, ETV1, PTCD2, CPN1, PPAN, ACP5, GAB3, CSGALNACT2, LNX1, ASPHD2, AGTRAP, CCDC184, NDP, ITGA10, KRTAP10-9, APLP1, TRIM45, IL32, CKAP4, ZNF175, CASKIN2, MCCC1, FGA, TTLL9, ACHE, CSRP3, VAV3, PRSS27, EHD1, F13A1, LUM, FMO2, CUL7, NEFH, TINAGL1, NRAP, LDHB, P2RY4, SPDYC, NRCAM, SCN11A, MAOA, LEFTY2, DACH1, SPATA17, RENBP, FREM1, TRIB2, ZNF395, CLPB, BMP1, CIDEC, SPAG4, NR1H2, CDON, FARP1, DOCK2, CCL14, FMC1, COL8A1, REXO2, NFATC2, STAM, CRB1, ACO1, CDHR3, RANBP3L, ZYX, LPL, C1orf87, DKK3, FHIP1A, BAGE, MS4A2, TLL1, SLC49A3, TYROBP, MARK1, EZR, PLEKHS1, RGS2, GREM1, SLC39A9, CDRT15L2, PRXL2A, TASL, GALNT15, BAP1, TAAR2, SCO2, SPP1, TAF13, ZNF114, TOMM40, YKT6, TNNT1, AGPS, CYTL1, CISD3, COL7A1, SEC14L2, LGALS9, FBXO27, BGN, EFEMP1, KCNE5, EXT1, PLIN1, CHRDL2, HRCT1, DEFB123, TOP6BL, TTYH3, TUBB2B, HERC6, ROS1, EVL, SMPD1, CD46, HADH, CCDC80, SLC7A5, KIAA1755, COQ8B, ATP7B, ZNF699, STIP1, ZDHHC3, BCO1, VANGL2, CTNND1, SLC12A1, ZBTB47, SLC15A3, CD70, FCRLA, LOXL2, OSM, PHLDB2, LCNL1, XYLT1, MAL, SPANXN1, VAT1, SEPTIN5, DLX4, TP53I13, TMPRSS4, RGS22, ZNF358, DEFB131A, PRDM1, SP5, UBA1, GIGYF2, PRDM7, NBEAL2, VPS29, SKIL, SEL1L2, OR4C6, FXYD2, VSIG10L2, CHAMP1, ENTPD3, SNX9, LONRF1, TRAFD1, LMAN2, ZNF460, KCNC4, ACACB, PLD6, ELOVL1, RIMS1, CAT, MATK, KCNH8, TCEANC, HEYL, NUTM2F, C6, F2, LDHD, ITGA8, HLA-DQB1, VDR, DEFB131B, PALMD, MOCS3, IER5, LSMEM2, FRMD4B, CHODL, RHOG, ARNT, RETREG1, SRM, ZFY, EDA2R, SMARCA4, ANGPTL2, ZNG1F, TNFRSF11B, RIMKLA, TAF3, OPRK1, CYP3A4, DSE, NCOA1, FGL1, FOSL1, PPP1R21, TLR7, UPF3B, ZNF513, CGREF1, AP2A2, CXCL16, GBGT1, ITLN1, FAM43B, CX3CR1, TNIP2, PLA2G15, CAMTA2, THY1, PPP1R9A, CLU, GALNT5, LY6D, LGMN, DYSF, IGFBP3, LYAR, AOC3, MYOZ3, CCK, CENPV, TAF15, SLC25A38, COPB1, UNC93B1, LOX, SLC29A1, PLAAT3, MPP7, TRPM3, LPAR5, CNPY3, TOR4A, PROCR, ZNF282, PLK5, GADD45G, MADD, ACTA2, PLXNB2, UGGT1, G6PC3, GPR62, IL27, ACKR1, WNT11, TNRC6A, PRAMEF4, MINDY4, RASD2, PECR, GAA, HEPN1, ATP1A2, KRTAP9-1, COL9A2, TBC1D8, CLCN5, TMEM147, FBXO3, AKAP6, NIPAL3, MAB21L4, CFHR4, FAM216B, MT-ATP6, KRTAP5-5, STMN3, MIOX, SLC44A4, AOC1, PLOD3, P4HA2, LRRN2, RIC8A, IL27RA, SLCO1B3, ANO3, NEFL, SLC2A10, SPDYE4, SPEN, RRP1, ACVR2B, MYL1, EPHB2, TP53I11, PLPPR2, NOSTRIN, BDKRB1, BICDL2, CHERP, FAM181B, DPP3, USP5, MTNR1B, REP15, PGAP6, ARL11, SPTBN5, SLC10A3, DBX1, CDYL2, CRLF3, FKBP7, DCLRE1B, KDELR3, BOD1L2, IZUMO4, C1QB, MMD2, PGGHG, BCL6B, NXPE4, PDLIM4, COL11A1, PPIC, TUBB2A, KCNS3, CFAP91, XPO4, OXGR1, PIGQ, ADCY1, AP2S1, SLC30A7, LIMS4, ERGIC1, SPTB, RDH13, DOK2, SERTAD4, PPP1R3E, FSCN1, LPXN, ZCCHC17, LBP, PRSS36, ALG1L2, PPFIA1, SUFU, HLA-DRB1, NMNAT3, FIBCD1, LETM2, DDAH1, EGFR, C1orf53, SCRG1, USP12, CDCP1, FZD10, SVBP, OR10A3, SOX10, RAB38, SCARF2, CNIH2, GRIA1, GPR137C, DCSTAMP, ARAP1, CKM, GHSR, CYRIA, AGPAT4, KLF6, CLN8, MTPN, SPNS1, TYK2, TMED1, OR52I2, PPP6R1, ZNF785, ORC4, TPPP2, KATNIP, PKDREJ, SORD, CHAD, CHRM3, APLN, RHBDF2, ATP1B3, PCDH12, CPN2, ASB8, GALE, CHST3, CD300C, RALGAPA2, EBI3, ENO1, GCNT1, KRT79, CLEC7A, COL5A2, THRSP, ATP1B1, BCAR3, ZNF658, SLC25A22, OR10Z1, LACC1, ANGPTL6, DDX24, MMP7, ISG15, TGFBR1, ESPL1, TMEM92, MSX1, PPP1R36, EDEM3, EXOC3L2, MIF, PPP3R1, ARNT2, KCNIP4, NEFM, FARP2, PLIN4, C9orf153, HERC5, STK26, TSPAN2, CIPC, SLC61A1, P2RY11, C1GALT1C1L, TPD52L2, CFAP77, RRM2B, GPC1, SEMA7A, RPS4Y1, C2orf72, SLC16A3, GPR37L1, SLC5A12, PRKAR2B, PLVAP, TRPV4, MFAP2, IMMP2L, MYRFL, EEF1A2, CALML5, KCNN3, SIL1, HSPA4, BLNK, RAPH1, PCDHB2, ZNF827, ACSL1, NEBL, SFT2D2, ARF5, VWF, SAA1, FNDC1, NT5E, SERPINA6, HS3ST4, ZIC2, GABRA3, PANK4, EEFSEC, NKX3-2, KRTAP12-4, SLC36A4, CDC5L, FKBP5, FOXB1, HECW2, MTURN, NPIPB3, ASB16, TMEM244, RFNG, AKAP14, ENTPD7, TLN2, GALNT10, ACSM5, ACSM1, CHAC2, POU2F3, KLB, DPRX, PDK3, HACD1, WDR33, SPECC1L, DNAH14, GPR78, NT5DC2, GNA15, SCN7A, SMIM14, JPH4, CALB2, MGAT5, IMPA2, PLOD1, CYP2S1, KRTAP1-4, TMEM132C, MT-CO1, RAB7B, TEX264, PLAUR, SART1, CHRNG, ADAMTS6, FIBP, ERN1, CAV1, COG8, CENPT, ATP23, NAP1L4, COLGALT1, TXNDC15, GFRAL, MT1H, CST5, TUB, CNKSR3, SEMA6A, TXNDC16, MR1, PRM2, AGRN, PLD4, DNAJB9, PCDH19, OSBPL3, COL13A1, CALCA, RAP1GAP, ALOXE3, SEMA4B, SLC31A2, CCDC85A, P4HTM, COLGALT2, RNH1, RASL10A, ITGA5, IGSF21, ELOVL7, TNFRSF4, FAM114A1, CD47, SLC25A21, SLC25A53, CNTN1, BCAT1, DOK1, FAM3A, TEX35, ATL3, MTERF2, PRAF2, TBL3, MT-ND6, ATP6V0B, ADRA2B, NXPH4, CLTC, FPR3, IL13RA2, CLSTN3, PGGT1B, FGD2, IMPG2, YBX3, VSNL1, C6orf141, PSAP, JSRP1, KCNIP1, ABCC8, SMG9, H4C1, EHBP1L1, TLK1, CMTM3, CYP27C1, ATG9A, MAFG, HPSE2, PTAFR, BACE1, PRPH, SLC8A2, TXLNG, EMP3, PRSS23, NUP188, CPT1C, SERPINA5, SIPA1L3, NAGLU, RDH5, ZCCHC13, RARRES2, PDIA6, FAM237A, CLEC3A, NUBP2, SRRM4, SBSN, COL10A1, GPR179, SOAT2, ACOT11, AQP6, TSPAN33, POGLUT2, SLC31A1, CCBE1, SLC41A2, POFUT2, FGF7, TEX101, CNN1, CD276, LILRA4, LYRM1, SLC33A2, GRB10, ZNF74, EML3, ARMC9, STK35, OTUB1, OR2A2, VASH1, ST6GALNAC4, CTHRC1, KCTD17, CMTM7, CSTL1, CSDC2, GPR108, CD86, RNF24, PAPSS2, SAP18, CASQ2, CTSD, C1QC, MRC2, AANAT, SLC20A1, EXOC3L1, JAG2, TICAM2, PGAM1, PRKCZ, LIAS, FGFRL1, HMGN5, IST1, LDLRAP1, MICALL1, CMTM4, ITIH6, RRP7A, HARBI1, CATSPER1, THOC5, PSMC3IP, NUS1, SLC51B, AKR1B10, RALYL, GPD1L, MAGEL2, SLC7A11, MAGED1, MYO1A, SNX16, PPP1R18, WFDC2, WWP2, SLC43A3, MAN2A2, LAPTM5, SPOP, SLC17A9, IL12RB2, DMRTA2, ADCY7, OR2T27, TPSAB1, ZBTB26, TMEM106A, STEAP3, CAPS, ABTB2, SERGEF, SYNPO2, TNFRSF10D, CCDC22, ARMC2, ZNF300, MED19, NET1, ABHD12, SHROOM1, C2, IVNS1ABP, IARS1, PRR23D2, ARL17A, RGMA, PYDC1, TWF2, DBNDD1, ALDH6A1, UBASH3B, PCDH8, AEBP1, MFSD2A, LRP12, GLUL, SLAMF8, IFNL2, CDKN1A, MVD, RFX8, UPP1, SAPCD1, GAN, ANPEP, ZCCHC12, BCL6, CRTAM, ARL6IP1, SHC4, KCNN4, MMD, ERGIC3, CD84, MTG1, P3H2, BARX1, DES, TRMT2A, MYL11, TTC23, FBXL12, STMN2, CCDC7, ABCB4, NDE1, MMP27, ISOC1, CCDC66, DKK1, UBL4A, CDKN1C, TPP1, IL10RB, COL1A2, PTGES, TAF4, ACP4, TEF, VPS45, SLC29A3, PLPP3, PKP4, FAP, PXYLP1, SNED1, SOX2, MOGAT1, LRP10, GRIA3, SERPINA3, HHIPL2, ABCA2, IFNLR1, CXCL5, STYK1, IK, PCDHA3, GDF6, CRK, SGK1, CCDC150, UHMK1, EBF1, ZDHHC24, CAMK1D, DNM1, PI4K2A, ITGAX, ADAM15, SLC37A2, MYBL1, SERINC5, PLOD2, KIAA1586, FZD8, FGFR3, ANGPTL8, MAN2B1, GIMAP6, PSRC1, KLHL11, DNAJC22, ERF, KCTD19, CEP72, BBLN, TRPC4, VPS50, MSANTD2, P2RY12, PIK3R6, CRIP2, DUSP14, CHMP4B, HDLBP, CCDC191, ENG, TMED3, STX19, PIP4K2C, EFCAB6, LGALS9C, GPC6, MMP24, FTO, ASPHD1, KCNK12, MYOCD, MXRA8, FGFBP2, L3MBTL3, ADIPOQ, SLC7A10, ALDH2, PADI4, ABRACL, RBFOX3, SHE, C17orf78, CADM3, SPATA13, C1QTNF8, HIF1A, SOCS1, FOXC2, TMEM178A, ANKRD42, HTRA1, OR8B2, LMAN1, HS3ST2, IL2RA, CIP2A, ZNF676, AASS, IKBIP, REEP3, CMTM1, C1QA, FMR1NB, HOMER3, SMURF2, LRSAM1, DEFB104A, ACKR5, SLC36A1, BNIPL, PYCR1, GIPR, COL5A1, ABHD2, MS4A8, ITGB8, RNASE6, ARL4C, APEH, LTBP3, IDUA, RBPMS2, RHEBL1, SFRP1, DDIT4, TLR1, TSPAN11, TMED6, NECTIN4, RAB9B, FAM50A, PCK1, KIF18A, SNRNP70, ADIRF, ERVMER34-1, HLA-DPA1, ZNF721, CD14, VPS11, COL1A1, CCNO, HMGB2, OSBPL5, FAM186B, ELAC2, TM9SF1, PLA2G7, JAKMIP2, NOMO1, EIF1AY, CCN3, VEGFD, KCNJ15, CUL4A, CPNE6, LMLN, STOX1, NEK7, GID4, SGCG, PRKAR1A, RPGRIP1L, SMIM10, BZW1, CCR1, HIBADH, ITGAV, IRAK1, SPRR1B, PIP5K1C, CARD11, TMEM217, STON1-GTF2A1L, BFSP1, OR9H1, SLAMF9, TP53BP2, FKBP14, THOC2, AOX1, LGALS2, C5orf58, SHISA3, CALU, SURF6, ADH5, TMEM198, STK17A, GALNT1

Column: JSP2-7-e1354-s001.xls-Table_S6-Gene_Symbol; JSP2-7-e1354-s001.xls-Table_S7-83_common_elements_in_DEGs_and_GeneCard
Genes (77): VEGFA, SRC, MAPK8, ESR1, RUNX2, LPAR1, ITGA5, ANGPT2, COL3A1, SPARC, GFAP, NAMPT, TNFRSF1B, CX3CR1, BGLAP, TIMP1, MMP2, MAPK14, COL1A1, MMP3, MMP9, PDK1, ACTA2, TIMP2, MMP1, SP7, HSPG2, VIP, TNFRSF1A, SPP1, SMAD1, ITGB1, GDF5, PDGFB, BMP1, SOCS3, ANGPTL2, GJA1, CCN2, HIF1A, FGF9, DCN, SIRT6, CXCL12, ALPP, SOX9, CXCR4, CX3CL1, COL6A1, FGF1, TUG1, TGM2, FOXC1, GALNS, SMAD4, TNF, FOXO1, MMP13, ACSM5, IL6, APOA1, VDR, CDKN2A, ELN, JAG1, ADAM10, BMP2, S100B, CTNNB1, TGFB1, SMURF1, BGN, CD36, CALCA, LEP, MIF, STAB2

Column: JSP2-7-e1354-s001.xls-Table_S8-name
Genes (75): MMP9, MIF, GDF5, CD36, HNRNPU, MAPK8, CYP27B1, CXCL12, GFAP, TNFRSF1A, ITGB1, GJA1, PDGFB, LPAR1, BMP1, ITGA5, ANGPT2, COL3A1, TIMP2, S100B, ALPP, SMAD4, BGLAP, PDK1, ADAM10, BMP2, ESR1, TGM2, FGF1, SMURF1, BGN, LEP, SIRT6, FGF9, SMAD1, VIP, CALCA, STAB2, MMP2, CXCR4, COL6A1, TIMP1, FOXO1, TNF, ACTA2, CCN2, RUNX2, SP7, CX3CL1, TGFB1, JAG1, SOX9, SPARC, SOCS3, APOA1, HIF1A, ANGPTL2, CTNNB1, MMP13, SRC, SPP1, FOXC1, CX3CR1, COL18A1, ELN, NAMPT, DCN, MAPK14, TNFRSF1B, CDKN2A, MMP1, MMP3, COL1A1, IL6, HSPG2

Column: JSP2-7-e1354-s001.xls-Table_S9-Tag
Genes (27): COL1A1, TNF, ESR1, SPP1, TIMP1, SOX9, COL3A1, ITGB1, BMP2, SPARC, HIF1A, FGF9, CCN2, IL6, TGFB1, MMP3, CXCR4, SRC, MMP9, RUNX2, CXCL12, DCN, MMP13, BGN, CTNNB1, TIMP2, MMP2
